Source: Rummagene, which extracts columns of genes from supplementary tables. Genes are given as human symbols even where the study used another organism, and not in the table's order.

Genes (21): CAD CAMK2G CCDC33 EDC3 ERCC1 GATM GIPR GTF2IRD2 ICA1L MLXIPL NDST2 NEK10 NRBP1 PLAU SCAMP2 SCAMP5 SIX5 SNUPN SYMPK ULK3 ZBTB38
Column: v1.xml-Table_3-Gene

Paper: PMC6535090
